Source: Rummagene, which extracts columns of genes from supplementary tables. Genes are given as human symbols even where the study used another organism, and not in the table's order.

Genes (6): ATP5F1B, CANX, MDH1, RPL13, TOP1, YWHAZ
Column: 1743-7075-10-48.nxml--Gene
Caption: than in the obese control and the lean control group (P < 0.05; Table **6**)  Relative mRNA levels of genes involved in angiogenesis, mitochondrial respiratory chain and uncoupling proteins in M. rectus femoris of lean rats (lean control), obese Zucker rats fed a control diet (obese control) or obese Zucker rats fed a diet supplemented with 3 g/kg diet carnitine (obese carnitine) for 4 wk1controlAngiogenesisVEGFAVEGFBTCA cycle and respiratory chainSDHAThermogenesisUCP1UCP2UCP3

Genes (6): SDHA, UCP1, UCP2, UCP3, VEGFA, VEGFB
Column: 1743-7075-10-48.nxml--Unnamed_0

Genes (10): SLC22A5, SLC25A20, SLC27A1, TOP1, UCP1, UCP2, UCP3, VEGFA, VEGFB, YWHAZ
Column: 1743-7075-10-48.pdf-7-Unnamed_0

Paper: PMC3717057
